Paper: PMC12302910
Source: Rummagene, which extracts columns of genes from supplementary tables. Genes are given as human symbols even where the study used another organism, and not in the table's order.

Column: v1.xml-Table_1-Gene
Genes (11): HDAC11 HDAC6 EP300 DNMT3A EZH2 DNMT3B HDAC1 KAT2A KAT2B SUV39H1 GAPDH
